Paper: PMC8633970
Source: Rummagene, which extracts columns of genes from supplementary tables. Genes are given as human symbols even where the study used another organism, and not in the table's order.

Column: mmc2.xlsx-Sheet1-Node_name
Caption: The description of the model nodes and their logical rules can be found in **Table S2**  Table S2. Model node annotation and logical rules, related to Figure 2
Genes (72): AKT1 ALOX12 ALOX5 BAD BCL2 CALML5 CASP8 CCL2 CCL20 CCL5 CCL7 CCND1 CDKN1A CEBPA CFLAR CREB1 CSF3 CXCL1 CXCL2 CXCL3 CXCL5 CXCL8 DEFB4A EGFR EGR1 FADD FLG FOXO3 HBEGF IFNG IFNGR1 IKBKB IKBKG IL17RA IL19 IL1B IL22RA1 IL6 JUN KRT1 MAPK8 MKNK1 MT-CO2 NFKBIA NFKBIZ PDPK1 PIK3R1 PLCG1 PPARD PRKACA PRKCA PTGER1 PTGER3 PTGER4 RIPK1 S100A7 S100A8 S100A9 SIRT1 SOCS1 SOCS3 SP1 STAT1 STAT3 TEAD1 TNFAIP3 TNFRSF1A TRADD TRAF2 TRAF3IP2 TRAF6 VDR
